Paper: PMC12607065
Source: Rummagene, which extracts columns of genes from supplementary tables. Genes are given as human symbols even where the study used another organism, and not in the table's order.

Column: BVTH_VTH-2025-000387-mmc2.xlsx-Table_S2-Unnamed_5
Genes (12): ABCC4 AMPD2 ARSG CAP2 CCDC85A DNAJC6 GRIP1 HRC NAV2 SEMA3E SLC24A4 SNPH

Column: BVTH_VTH-2025-000387-mmc2.xlsx-Table_S4-Unnamed_0
Genes (18): ABCC4 ACCSL AMPD2 API5 ARSG BRD7 DKK1 DNAJC6 GRIP1 HRC KIF13A MAP3K7 NAV2 NOD2 PPFIA3 SLC24A4 SNPH VLDLR
